Paper: PMC4511371
Gene lists read by software from the paper's tables and supplementary files (Rummagene). Names were converted to human gene symbols, whatever the organism studied; row order is not kept.

Column: jcmm0019-1742.pdf-1-Unnamed_1
Genes (5): GAPDH, HDAC1, HDAC2, IFI27, KAT2B

Column: jcmm0019-1742.pdf-4-Gene_name
Genes (32): ACTB, ACTBL2, ACTG1, GCOM1, H1-2, H1-5, H2AC12, H2AC14, H2AZ1, H2AZ2, H2BC12L, H2BC18, H2BC3, H2BC5, H3-3A, H3-5, H4C1, LTF, LYZ, NELFE, NUCLEOLIN, POLA2, POLR2M, RPL29, RPL7, S100A8, S100A9, SCNM1, SREK1, TUBA1A, TUBAL3, ZNF80

Column: jcmm0019-1742.pdf-5-Unnamed_1
Genes (29): ADAMTSL4, APC, ARPC2, CRABP1, FYCO1, GLO1, GOLGA3, HP, HSPA6, HSPA8, IL12RB2, LGALS7, MYL11, NPM1, NUDT3, PPT1, SEC13, SGCG, SPECC1, TBC1D10C, TBC1D32, TMPRSS11A, TUBA1C, TUBA8, TUBB, TXNRD2, UBA52, UBB, ZC3H13

Column: jcmm0019-1742.pdf-6-Unnamed_1
Genes (6): GLT8D1, LRRIQ4, POTEE, POTEF, POTEJ, THUMPD2
